Paper: PMC4733363
Gene lists read by software from the paper's tables and supplementary files (Rummagene). Names were converted to human gene symbols, whatever the organism studied; row order is not kept.

Column: v1.xml-Table_1-Gene
Genes (38): MYO7A, MYO15A, GPSM2, COL11A2, TRIOBP, STRC, PJVK, LHFPL5, OTOF, PDZD7, MYO6, CIB2, TMC1, CABP2, ADGRV1, LOXHD1, PRPS1, KCNQ1, ESPN, TMPRSS3, OTOGL, MARVELD2, WFS1, PCDH15, WHRN, USH1C, SLC26A4, GRXCR1, POU3F4, TMIE, RDX, USH2A, OTOA, PTPRQ, ILDR1, LRTOMT, TECTA, GIPC3
